Gene lists read by software from the paper's tables and supplementary files (Rummagene). Names were converted to human gene symbols, whatever the organism studied; row order is not kept.

Genes (11): IFI6, CMPK2, FCGR1A, EPSTI1, CCL4L2, IFI44L, CD274, SERPING1, CIMAP1B, PLSCR1, RSAD2
Column: 41467_2025_65561_MOESM1_ESM.pdf-1-EPTB-core

Genes (6): HP, ZDHHC19, H2BC7, MMP8, CD177, HTRA3
Column: 41467_2025_65561_MOESM1_ESM.pdf-1-INFhigh_EPTB

Paper: PMC12603278
